Gene lists read by software from the paper's tables and supplementary files (Rummagene). Names were converted to human gene symbols, whatever the organism studied; row order is not kept.

Genes (13): ALG13, OTUB1, OTUB2, OTUD1, OTUD3, OTUD4, OTUD5, OTUD6A, OTUD6B, OTUD7A, OTUD7B, OTULIN, TNFAIP3
Column: 42003_2022_3133_MOESM7_ESM.xlsx-Fig_1a-Prostate_SU2C_2019_444_samples
Caption: cancer samples were obtained from the cBioPortal. Gel source images for Figs. 2, 3, **4**  Supplementary Data 4

Genes (232): ABCC3, ABI3BP, ACER3, ADAM8, ADAMTS1, ADM, ALDH3A1, ALOXE3, ANK1, ANKRD36C, APOBEC3G, APOL6, AREG, ATF3, ATP8A2, B3GALT1, BCAT2, BCL11B, BCL2A1, BMP2, C1orf116, C2orf81, C3, CA2, CABLES1, CACNA2D2, CADM2, CADPS2, CCDC80, CCDC85B, CD274, CEACAM6, CEMIP, CEND1, CHRM3, CITED4, CMIP, CNBD1, COL1A1, CSRNP1, CSRNP3, CST1, CXADR, CXCL1, CXCL2, CXCL3, CXCL5, CXCL6, CXCL8, CYP1B1, DCLK1, DEPTOR, DHRS9, DLL4, DLX2, DNAJC12, DPP4, DYNLRB1, DYSF, EGR2, EPAS1, EPHA1, ERRFI1, ETNK1, F2R, FABP4, FAM110C, FAM91A1, FCGR2A, FCMR, FGF1, FGFBP1, FLRT3, FLT1, FMN1, FN1, FSTL3, FZD4, GAB1, GALNT3, GBA2, GEM, GJB2, GKN2, GLIPR1, GLUL, GNG12, GPSM3, GRAMD1B, HAPLN1, HBEGF, HEPHL1, HHEX, HHIP, HOXB9, HPGD, HSD17B10, HTRA1, ID1, ID3, IGF2BP1, IL11, IL1B, IL23A, IL24, IL6, INHBB, INSYN2B, IQGAP2, IRF6, ITGB8, ITPRIPL2, KDR, KMO, KRT15, KRT17, KRT19, KRT20, KRT34, KRTAP4-8, LAD1, LASP1, LCK, LCN2, LPIN2, LRATD2, LRMDA, LRRC38, LXN, LYPD1, MALL, MAP7, MCTP1, MET, MICB, MMP1, MMP13, MN1, MSI2, MSMP, MUC5B, MYPN, NEDD4L, NLRP3, NPAS3, NPTX1, NPY1R, NXPH4, OLA1, P2RY2, PARD3B, PDE4B, PDGFB, PDGFRA, PDPN, PFKFB3, PGM1, PGM5, PHACTR3, PI3, PI4KA, PKHD1, PKP2, PLA2G4A, PLAAT3, PLAU, PLAUR, PLD1, PLEK2, PLPPR2, PLSCR4, PLXNA2, PLXNC1, PMEPA1, PPARD, PRKG1, PRPS2, PTGS2, PTHLH, REG4, RGS17, RUNX2, S1PR1, SCG5, SCNN1G, SDC1, SEMA7A, SERPINE1, SERTAD4, SHISA3, SLAMF9, SLC16A3, SLC26A5, SLC2A1, SLC36A1, SLC38A11, SLC7A11, SLPI, SMAD6, SMOX, SNAI2, SOD3, SPARC, SPRY1, SPRY4, ST14, ST6GAL2, STC2, SYT16, TBXAS1, TENM2, TGFBI, THBS1, TMEM158, TMEM170B, TMEM45B, TMTC1, TMTC2, TNFSF15, TNS4, TRIM2, TSPEAR, TTN, VGF, WBP1L, WNK4, WNT7B, WWTR1, XDH, ZDHHC2, ZNF185, ZNF704
Column: 42003_2022_3133_MOESM6_ESM.xlsx-shOTUD6A-Gene_id
Caption: total of 50 genes, including known Brg1 downstream target genes (SNAI2, IL6, CYP1B1 and RUNX2)**3**  Supplementary Data 3

Genes (233): ABCC3, ABI3BP, ACER3, ADAM8, ADAMTS1, ADM, ALDH3A1, ALOXE3, ANK1, ANKRD36C, APOBEC3G, APOL6, AREG, ATF3, ATP8A2, B3GALT1, BCAT2, BCL11B, BCL2A1, BMP2, C1orf116, C2orf81, C3, CA2, CABLES1, CACNA2D2, CADM2, CADPS2, CCDC80, CCDC85B, CD274, CEACAM6, CEMIP, CEND1, CHRM3, CITED4, CMIP, CNBD1, COL1A1, CSRNP1, CSRNP3, CST1, CXADR, CXCL1, CXCL2, CXCL3, CXCL5, CXCL6, CXCL8, CYP1B1, DCLK1, DEPTOR, DHRS9, DLL4, DLX2, DNAJC12, DPP4, DYNLRB1, DYSF, EGR2, EPAS1, EPHA1, ERRFI1, ETNK1, F2R, FABP4, FAM110C, FAM91A1, FCGR2A, FCMR, FGF1, FGFBP1, FLRT3, FLT1, FMN1, FN1, FSTL3, FZD4, GAB1, GALNT3, GBA2, GEM, GJB2, GKN2, GLIPR1, GLUL, GNG12, GPSM3, GRAMD1B, HAPLN1, HBEGF, HEPHL1, HHEX, HHIP, HOXB9, HPGD, HSD17B10, HTRA1, ID1, ID3, IGF2BP1, IL11, IL1B, IL23A, IL24, IL6, INHBB, INSYN2B, IQGAP2, IRF6, ITGB8, ITPRIPL2, KDR, KMO, KRT15, KRT17, KRT19, KRT20, KRT34, KRTAP4-8, LAD1, LASP1, LCK, LCN2, LPIN2, LRATD2, LRMDA, LRRC38, LXN, LYPD1, MALL, MAP7, MCTP1, MET, MICB, MMP1, MMP13, MN1, MSI2, MSMP, MUC5B, MYPN, NEDD4L, NLRP3, NPAS3, NPTX1, NPY1R, NXPH4, OLA1, P2RY2, PARD3B, PDE4B, PDGFB, PDGFRA, PDPN, PFKFB3, PGM1, PGM5, PHACTR3, PI3, PI4KA, PKHD1, PKP2, PLA2G4A, PLAAT3, PLAU, PLAUR, PLD1, PLEK2, PLPPR2, PLSCR4, PLXNA2, PLXNC1, PMEPA1, PPARD, PRKG1, PRPS2, PTGS2, PTHLH, REG4, RGS17, RUNX2, S1PR1, SCG5, SCNN1G, SDC1, SEMA7A, SERPINE1, SERTAD4, SHISA3, SLAMF9, SLC16A3, SLC26A5, SLC2A1, SLC36A1, SLC38A11, SLC7A11, SLPI, SMAD6, SMOX, SNAI2, SOD3, SPARC, SPRY1, SPRY4, ST14, ST6GAL2, STC2, SULT1A4, SYT16, TBXAS1, TENM2, TGFBI, THBS1, TMEM158, TMEM170B, TMEM45B, TMTC1, TMTC2, TNFSF15, TNS4, TRIM2, TSPEAR, TTN, VGF, WBP1L, WNK4, WNT7B, WWTR1, XDH, ZDHHC2, ZNF185, ZNF704
Column: 42003_2022_3133_MOESM6_ESM.xlsx-shOTUD6A-Gene_name
Caption: total of 50 genes, including known Brg1 downstream target genes (SNAI2, IL6, CYP1B1 and RUNX2)**3**  Supplementary Data 3

Genes (1172): ABCB6, ABCC10, ABHD17C, ABTB2, ACBD5, ACBD7, ACCS, ACHE, ACOD1, ACP7, ADAM12, ADAMTS13, ADAMTS15, ADAMTS6, ADGRB1, ADGRB3, ADGRL3, ADHFE1, ADRA1D, ADRB1, AFG2A, AGMO, AGTR1, AHSG, AIF1L, AK4, AKAP7, ALDOC, ALK, AMACR, ANGPTL6, ANK2, ANKFN1, ANKRD18B, ANKRD22, ANKRD29, ANKRD34A, ANKS6, ANLN, ANOS1, ANP32E, ANXA10, ANXA5, AP4E1, APLP1, APOBEC3B, AREG, ARHGAP11A, ARHGEF39, ARHGEF6, ARID5B, ARL14EPL, ARMC1, ARMH1, ARMH4, ARSA, ARSD, AS3MT, ASF1B, ASIC1, ASPM, ASRGL1, ATAD2, ATAD5, ATF7IP, ATP10D, ATP2A1, ATP5MG, ATXN1, AURKA, AURKAIP1, AURKB, AXL, B3GLCT, B4GALT1, BARD1, BAZ1B, BCHE, BCL11B, BCL2A1, BCL7A, BEAN1, BHLHE41, BICDL1, BIRC3, BIRC5, BIVM, BLM, BMP3, BMP6, BORA, BRCA1, BRCA2, BRINP2, BRIP1, BSN, BTN3A3, BUB1, BUB1B, C14orf39, C18orf54, C19orf38, C1RL, C2CD2, C2CD4A, C3, C3AR1, C4orf46, C5, C5orf34, C6orf120, CABP1, CACNG7, CACNG8, CADM2, CALB1, CALCRL, CALM3, CALML6, CAMK2B, CAPN14, CAPZA1, CARD6, CARF, CASP1, CASP4, CASTOR1, CATSPERG, CAV1, CBX5, CCDC102B, CCDC121, CCDC18, CCDC28B, CCDC34, CCDC50, CCDC71L, CCL2, CCL20, CCN4, CCNA2, CCNB1, CCNB2, CCNB3, CCND1, CCNE2, CCNF, CCSAP, CD22, CD37, CD55, CD80, CD8A, CDC20, CDC25A, CDC25C, CDC45, CDC6, CDCA2, CDCA3, CDCA5, CDCA8, CDH3, CDH6, CDK1, CDK5R2, CDK6, CDKN2C, CDKN3, CDT1, CEBPD, CELSR3, CEMIP, CENPA, CENPE, CENPF, CENPI, CENPK, CENPL, CENPM, CENPN, CENPO, CENPU, CENPW, CEP128, CEP152, CEP55, CEP97, CES4A, CFB, CFH, CHAC1, CHAF1A, CHAMP1, CHD3, CHD5, CHST11, CHSY1, CILP2, CIP2A, CIT, CKAP2, CKAP2L, CKS1B, CLCN1, CLCN4, CLCN5, CLDN11, CLEC2B, CLIP4, CLSPN, CLU, CLUL1, CLYBL, CNIH3, CNN1, CNOT12, CNRIP1, CNTNAP3C, COL11A2, COL1A1, COL27A1, COL4A1, COL4A2, COL4A5, COL4A6, COL5A1, COL5A2, COL6A3, COL8A1, COTL1, COXFA4L3, CPA4, CPAP, CPM, CRACD, CREB3L1, CREB3L3, CSGALNACT1, CSMD2, CSTB, CTDNEP1, CTF1, CTSF, CTSO, CX3CL1, CXCL6, CYB5R2, CYCS, CYFIP2, CYGB, CYP1B1, CYP39A1, CYS1, DAW1, DBF4B, DCAF12, DCUN1D3, DDIAS, DDIT4, DDT, DDX39A, DDX4, DEFB107B, DEGS2, DEK, DENND11, DENND5B, DEPDC1, DEPP1, DHFR, DHFR2, DHRS2, DHRS9, DHTKD1, DIAPH3, DIO3, DISP2, DKK1, DLGAP5, DLL4, DLX1, DNAAF9, DNAH10, DNAH5, DNAJB1, DNAJB5, DNM3, DNMT1, DOCK11, DOK3, DPAGT1, DPH6, DPY19L1, DPY30, DPYSL3, DR1, DRAM1, DSN1, DTD1, DTL, DTYMK, DUSP10, DUSP16, DUSP23, DUSP6, DUT, DYNC2I2, E2F1, E2F2, ECT2, EDIL3, EEIG2, EFCAB14, EFNB2, EGLN3, EHD2, EHD3, EHF, EID1, EIF2B2, EIF4EBP1, EIF5A, ELF4, ELK4, ELOVL6, EME1, EME2, EML5, EMP1, ENC1, ENO2, ENOX1, ENTPD3, EOMES, EPB41L2, EPGN, EPHA4, EPHA7, EPHB6, EPPK1, ERCC2, ERCC5, ERCC6L, ERRFI1, ESCO2, ESPL1, ESRRG, ETFB, ETNK2, EXO1, EZH2, EZR, FAM107A, FAM111B, FAM120A, FAM131B, FAM133A, FAM135A, FAM13C, FAM177B, FAM43A, FANCA, FANCB, FANCD2, FANCG, FANCI, FBN1, FBXO2, FBXO43, FBXO5, FCGBP, FEN1, FER1L6, FGF1, FGF18, FGF5, FHL1, FICD, FIRRM, FITM2, FKBP14, FLRT3, FLT1, FMO4, FOSL1, FOXM1, FOXN3, FOXP1, FRZB, FSTL1, FTCD, FTH1, FUCA2, FUT1, FZD4, GABBR2, GAD1, GALNT1, GAMT, GANAB, GAS2L3, GBP1, GBP2, GBP5, GBX2, GCNT2, GDF9, GEM, GEN1, GHR, GINS1, GINS2, GINS3, GJA1, GJA5, GJB3, GJB5, GJC2, GK, GLIPR1, GLMP, GLT8D2, GM2A, GMNN, GNG12, GNG2, GOLGA8Q, GOLT1A, GPC4, GPR19, GPR4, GPRC5B, GPSM2, GPSM3, GPT2, GRID2, GRK6, GSAP, GSDMC, GSTK1, GTF2H3, GTF3C2, GTSE1, H1-0, H1-10, H2AC20, H2AX, H2AZ1, H2AZ2, H2BC15, H2BC6, H2BC9, H3C6, H4C11, HAS2, HAS3, HASPIN, HAUS2, HAUS8, HBE1, HBEGF, HEG1, HELLS, HEPHL1, HES2, HHIPL1, HIPK2, HIRIP3, HJURP, HK2, HMCN1, HMGB2, HMGB3, HMGN2, HMMR, HMOX1, HNMT, HOMER1, HOXA1, HOXA2, HOXA3, HOXB4, HOXC10, HP1BP3, HPCAL1, HPGD, HR, HRK, HROB, HS6ST2, HSPA6, HSPB8, HYLS1, ICOSLG, IDUA, IFI16, IGFBP4, IGSF3, IKZF2, IL15, IL1B, IL1RAP, IL23A, IL31RA, IL6, IMMT, INAVA, INCENP, INHBA, INSM2, IQANK1, IQGAP3, IQSEC1, ISCA1, ISG20, ITGA10, ITGA2, ITGB3BP, JAKMIP3, JCHAIN, JPH2, KALRN, KCNAB3, KCNB1, KCND2, KCNF1, KCNJ2, KCNK15, KCTD2, KCTD3, KDR, KIAA0513, KIAA1217, KIF11, KIF12, KIF14, KIF15, KIF18A, KIF18B, KIF20A, KIF20B, KIF22, KIF23, KIF24, KIF2C, KIF4A, KIFBP, KIFC1, KITLG, KLF3, KLHDC1, KLHL35, KLHL4, KNL1, KNSTRN, KNTC1, KPNA2, KRT16, KRT17, KRT34, KRT37, KRT7, KRT75, KRT80, KRT81, KRTAP2-3, LAMA3, LASP1, LDAF1, LDHD, LGR4, LIF, LIG1, LIN7C, LINGO1, LINGO2, LINGO3, LIPG, LITAF, LMBR1L, LMNB1, LMNB2, LOC102723996, LOX, LPAR6, LPXN, LRATD2, LRIG1, LRP1, LRRC15, LRRC45, LRRCC1, LSM2, LUM, LXN, LYPD6, LYRM9, LYST, MACF1, MAD2L1, MAGI3, MAP7D2, MAP7D3, MAPK11, MAPK8IP2, MASTL, MATCAP1, MCAM, MCM10, MCM2, MCM4, MCM7, MDFIC, MEAF6, MED27, MELK, MEST, MILR1, MIS18BP1, MKI67, MLXIPL, MMP1, MMP10, MMP13, MMP3, MMP7, MND1, MNS1, MOCOS, MPV17L2, MPZL2, MREG, MRPL49, MRPS35, MST1, MSX2, MTCL2, MTFR2, MTHFD2, MTHFR, MUC2, MUC3A, MUC5AC, MUL1, MXD3, MYADML2, MYBL2, MYH10, MYLK2, MYO15B, MYO19, MYO1D, MYO7B, NAALADL2, NAB1, NABP1, NACC2, NAPRT, NCAPD2, NCAPG, NCAPG2, NCAPH, NCAPH2, NCBP1, NCR3LG1, NDC80, NDST3, NDUFA5, NECAB1, NECTIN3, NEIL3, NEK2, NELL2, NETO2, NEU1, NEURL1B, NFATC4, NFKBIZ, NFYA, NGRN, NID1, NID2, NIPAL4, NKAIN1, NME1-NME2, NMU, NOG, NOSTRIN, NPR3, NPTX1, NPTXR, NR2F1, NRGN, NRM, NSD2, NT5DC2, NTM, NTRK1, NUDT21, NUF2, NUP43, NUP62CL, NUSAP1, NWD1, OCRL, OIP5, OLFML3, OR2L13, ORAI3, ORC1, OSMR, OTUD7A, OTULINL, OXTR, P3H2, PABIR2, PAFAH2, PALLD, PALMD, PALS1, PAQR9, PARN, PARPBP, PASK, PATL1, PAX5, PBK, PCDH1, PCDH11X, PCDH11Y, PCDH15, PCDHB7, PCDHGA12, PCDHGA4, PCDHGA5, PCDHGC3, PCDHGC5, PCLAF, PCOLCE2, PCSK9, PDE2A, PDE4D, PDE4DIP, PDGFB, PDGFRA, PDGFRL, PDIA6, PDLIM2, PDLIM5, PDZD2, PEBP1, PECAM1, PEX14, PGCKA1, PHACTR2, PHACTR3, PHF19, PHF5A, PHGDH, PHOSPHO1, PI3, PID1, PIERCE2, PIGS, PIK3IP1, PIMREG, PJA2, PKMYT1, PLA2G4A, PLA2G4C, PLA2G6, PLAAT3, PLAC1, PLAT, PLAUR, PLCH2, PLD1, PLEKHB1, PLK1, PLK4, PLP2, PLXNA2, PNRC2, POC1A, PODXL2, POLA1, POLA2, POLD1, POLD3, POLE2, POLE3, POLQ, POLR1G, POP1, POTEB3, POTEC, POU3F2, PPIH, PPM1J, PPP3R1, PRC1, PRDM4, PRDX3, PRIM1, PRKAR2A, PRKCA, PRKCSH, PRKDC, PRPS2, PRR11, PRRG2, PRTG, PRUNE1, PRUNE2, PSD4, PSMA8, PSMC3, PSMC3IP, PSPH, PSRC1, PTER, PTH1R, PTK2B, PTP4A3, PTPN11, PTPN5, PTPRH, PTTG1, PTX3, PUDP, PWWP3B, PXMP2, RAB26, RAB3B, RAB3D, RAB43, RAB4A, RAB5IF, RAB9B, RACGAP1, RAD51, RAD51AP1, RAD54L, RAD54L2, RADIL, RAI14, RANBP1, RANGAP1, RASA4B, RASGRP3, RASL10B, RASSF2, RBBP4, RBM23, RCN1, RDX, RECQL4, REEP4, RFC2, RFC3, RFC5, RGS11, RGS2, RGS22, RGS3, RGS4, RGS6, RGS7, RHEB, RHOJ, RHOU, RIBC2, RIMS4, RIT1, RNASEH2A, RNF11, RNF128, RNF168, RNF26, ROS1, RPS6KA5, RRM1, RRM2, RRP1B, RSAD2, RTEL1, RTKN2, RTL5, RUMY1, RUMY2, RUMY3, RUMY4, RUNX2, S100A14, S100A9, S1PR1, SAA1, SAA2, SACK1D, SAMD1, SAMD5, SAMD9L, SAMSN1, SAP30, SAPCD2, SARAF, SAT1, SAXO2, SAXO5, SCARA5, SCARB2, SCEL, SCN11A, SCN3A, SCN4B, SCNN1G, SCUBE3, SDC1, SDR42E1, SEC13, SEC31B, SELENOF, SELPLG, SEMA6D, SENP1, SEPHS1, SEPTIN11, SERPINB11, SERPINB2, SERPINB3, SERPINB4, SERPINB9, SERPINE1, SERPINI1, SERTAD4, SESN2, SGK1, SGMS2, SGO1, SH3BGR, SH3TC1, SHC4, SHCBP1, SHISA3, SHOX2, SIGLEC15, SIM2, SIRPB2, SIRT4, SKA1, SKA2, SKA3, SKIDA1, SLC11A2, SLC16A2, SLC16A9, SLC19A1, SLC1A1, SLC22A23, SLC22A31, SLC2A9, SLC35B1, SLC35F5, SLC37A2, SLC44A2, SLC44A5, SLC45A1, SLC4A4, SLC7A8, SLC9A9, SLFN13, SLIT1, SLPI, SMARCA4, SMARCC1, SMARCD1, SMC1A, SMC2, SMC4, SMIM10L1, SMIM45, SNAI2, SNAPC1, SOCS1, SOCS3, SORL1, SP5, SPAG5, SPC24, SPC25, SPDL1, SPHK1, SPIN4, SPINT2, SPOCK1, SPOCK3, SPON1, SPTSSB, SQOR, SRGAP3, SSPN, SSRP1, SSTR5, ST6GALNAC4, ST8SIA5, STAG1, STAT4, STAU1, STEAP1, STEAP2, STIL, STING1, STK40, STMN1, STON1, STRC, SUDS3, SUMO1, SUN2, SUV39H1, SWAP70, SYN2, SYNE1, SYNE2, SYNPO, SYP, SYT14, SZRD1, TACC3, TAFA3, TANC1, TBC1D8B, TCEA1, TCF19, TCTN2, TEDC1, TENM3, TENT4B, TFAM, TFCP2, TFPI2, TGFA, TGFB3, TGFBR1, TICRR, TIMELESS, TIMM17A, TINAGL1, TIPE1, TK1, TLCD3B, TLCD4, TLL2, TM4SF1, TMC5, TMED2, TMEM106C, TMEM132A, TMEM140, TMEM144, TMEM150A, TMEM171, TMEM198, TMEM200B, TMEM229B, TMEM268, TMEM51, TMEM74B, TMEM97, TMOD1, TMPO, TMPRSS2, TNC, TNFAIP6, TNFRSF1B, TNFRSF6B, TNFSF9, TNS4, TOM1L2, TONSL, TOP2A, TP53INP1, TP53INP2, TP63, TPD52L1, TPK1, TPX2, TRAIP, TRAM1L1, TRANK1, TRIB1, TRIM9, TRNP1, TROAP, TSLIG1, TSLIG3B, TSPAN33, TTC38, TTC7B, TTF2, TTK, TUBA1B, TUBA4A, TUBB4B, TUBG1, TUSC3, TVP23C-CDRT4, TXLNB, TYMS, UBALD2, UBE2C, UBE2E2, UBE2N, UBE2QL1, UBE2S, UBE2T, UCK1, UHRF1, UNC13D, UNC5A, UNC79, UNG, USP1, USP14, USP28, USP51, UTS2, UXS1, VAV3, VKORC1L1, VMO1, VNN1, VPS35, VSIG1, VSTM5, VWA5A, WDFY1, WDR17, WDR4, WDR62, WDR76, WEE1, WIPF2, WNK4, WNT9A, WWP1, WWTR1, XDH, XKR9, XPO7, XRCC2, YWHAH, ZC3H12A, ZDHHC23, ZFHX2, ZG16B, ZGRF1, ZMIZ2, ZMPSTE24, ZNF185, ZNF367, ZNF469, ZNF488, ZNF556, ZNF783, ZNF799, ZNF827, ZNF860, ZPLD1, ZWINT, ZYX
Column: 42003_2022_3133_MOESM6_ESM.xlsx-shBrg1-Gene_id
Caption: total of 50 genes, including known Brg1 downstream target genes (SNAI2, IL6, CYP1B1 and RUNX2)**3**  Supplementary Data 3

Genes (1175): ABCB6, ABCC10, ABHD17C, ABTB2, ACBD5, ACBD7, ACCS, ACHE, ACOD1, ACP7, ADAM12, ADAMTS13, ADAMTS15, ADAMTS6, ADGRB1, ADGRB3, ADGRL3, ADHFE1, ADRA1D, ADRB1, AFG2A, AGMO, AGTR1, AHSG, AIF1L, AK4, AKAP7, ALDOC, ALK, AMACR, ANGPTL6, ANK2, ANKFN1, ANKRD18B, ANKRD22, ANKRD29, ANKRD34A, ANKS6, ANLN, ANOS1, ANP32E, ANXA10, ANXA5, AP4E1, APLP1, APOBEC3B, AREG, ARHGAP11A, ARHGAP11B, ARHGEF39, ARHGEF6, ARID5B, ARL14EPL, ARMC1, ARMH1, ARMH4, ARSA, ARSD, AS3MT, ASF1B, ASIC1, ASPM, ASRGL1, ATAD2, ATAD5, ATF7IP, ATP10D, ATP2A1, ATP5MG, ATXN1, AURKA, AURKAIP1, AURKB, AXL, B3GLCT, B4GALT1, BARD1, BAZ1B, BCHE, BCL11B, BCL2A1, BCL7A, BEAN1, BHLHE41, BICDL1, BIRC3, BIRC5, BIVM, BLM, BMP3, BMP6, BORA, BRCA1, BRCA2, BRINP2, BRIP1, BSN, BTN3A3, BUB1, BUB1B, C14orf39, C18orf54, C19orf38, C1RL, C2CD2, C2CD4A, C3, C3AR1, C4orf46, C5, C5orf34, C6orf120, CABP1, CACNG7, CACNG8, CADM2, CALB1, CALCRL, CALM3, CALML6, CAMK2B, CAPN14, CAPZA1, CARD6, CARF, CASP1, CASP4, CASTOR1, CATSPERG, CAV1, CBX5, CCDC102B, CCDC121, CCDC18, CCDC28B, CCDC34, CCDC50, CCDC71L, CCL2, CCL20, CCN4, CCNA2, CCNB1, CCNB2, CCNB3, CCND1, CCNE2, CCNF, CCSAP, CD22, CD37, CD55, CD80, CD8A, CDC20, CDC25A, CDC25C, CDC45, CDC6, CDCA2, CDCA3, CDCA5, CDCA8, CDH3, CDH6, CDK1, CDK5R2, CDK6, CDKN2C, CDKN3, CDT1, CEBPD, CELSR3, CEMIP, CENPA, CENPE, CENPF, CENPI, CENPK, CENPL, CENPM, CENPN, CENPO, CENPU, CENPW, CEP128, CEP152, CEP55, CEP97, CES4A, CFB, CFH, CHAC1, CHAF1A, CHAMP1, CHD3, CHD5, CHN2, CHST11, CHSY1, CILP2, CIP2A, CIT, CKAP2, CKAP2L, CKS1B, CLCN1, CLCN4, CLCN5, CLDN11, CLEC2B, CLIP4, CLSPN, CLU, CLUL1, CLYBL, CNIH3, CNN1, CNOT12, CNRIP1, COL11A2, COL1A1, COL27A1, COL4A1, COL4A2, COL4A5, COL4A6, COL5A1, COL5A2, COL6A3, COL8A1, COTL1, COXFA4L3, CPA4, CPAP, CPM, CRACD, CREB3L1, CREB3L3, CSGALNACT1, CSMD2, CSTB, CTDNEP1, CTF1, CTSF, CTSO, CX3CL1, CXCL6, CYB5R2, CYCS, CYFIP2, CYGB, CYP1B1, CYP39A1, CYS1, DAW1, DBF4B, DCAF12, DCUN1D3, DDIAS, DDIT4, DDT, DDX39A, DDX4, DEFB107B, DEGS2, DEK, DENND11, DENND5B, DEPDC1, DEPP1, DHFR, DHFR2, DHRS2, DHRS9, DHTKD1, DIAPH3, DIO3, DISP2, DKK1, DLGAP5, DLL4, DLX1, DNAAF9, DNAH10, DNAH5, DNAJB1, DNAJB5, DNM3, DNMT1, DOCK11, DOK3, DPAGT1, DPH6, DPY19L1, DPY30, DPYSL3, DR1, DRAM1, DSN1, DTD1, DTL, DTYMK, DUSP10, DUSP16, DUSP23, DUSP6, DUT, DYNC2I2, E2F1, E2F2, ECT2, EDIL3, EEIG2, EFCAB14, EFNB2, EGLN3, EHD2, EHD3, EHF, EID1, EIF2B2, EIF4EBP1, EIF5A, ELF4, ELK4, ELOVL6, EME1, EME2, EML5, EMP1, ENC1, ENO2, ENOX1, ENTPD3, EOMES, EPB41L2, EPGN, EPHA4, EPHA7, EPHB6, EPPK1, ERCC2, ERCC5, ERCC6L, ERRFI1, ESCO2, ESPL1, ESRRG, ETFB, ETNK2, EXO1, EZH2, EZR, FAM107A, FAM111B, FAM120A, FAM131B, FAM133A, FAM135A, FAM13C, FAM177B, FAM43A, FANCA, FANCB, FANCD2, FANCG, FANCI, FBN1, FBXO2, FBXO43, FBXO5, FCGBP, FEN1, FER1L6, FGF1, FGF18, FGF5, FHL1, FICD, FIRRM, FITM2, FKBP14, FLRT3, FLT1, FMO4, FOSL1, FOXM1, FOXN3, FOXP1, FRZB, FSTL1, FTCD, FTH1, FUCA2, FUT1, FZD4, GABBR2, GAD1, GALNT1, GAMT, GANAB, GAS2L3, GBP1, GBP2, GBP5, GBX2, GCNT2, GDF9, GEM, GEN1, GHR, GINS1, GINS2, GINS3, GJA1, GJA5, GJB3, GJB5, GJC2, GK, GLIPR1, GLMP, GLT8D2, GM2A, GMNN, GNG12, GNG2, GOLGA8Q, GOLT1A, GPC4, GPR19, GPR4, GPRC5B, GPSM2, GPSM3, GPT2, GRID2, GRK6, GSAP, GSDMC, GSTK1, GTF2H3, GTF3C2, GTSE1, H1-0, H1-10, H2AC19, H2AC20, H2AX, H2AZ1, H2AZ2, H2BC15, H2BC9, H3C6, H4C11, HAS2, HAS3, HASPIN, HAUS2, HAUS8, HBE1, HBEGF, HEG1, HELLS, HEPHL1, HES2, HHIPL1, HIPK2, HIRIP3, HJURP, HK2, HMCN1, HMGB2, HMGB3, HMGN2, HMMR, HMOX1, HNMT, HOMER1, HOXA1, HOXA2, HOXA3, HOXB4, HOXC10, HP1BP3, HPCAL1, HPGD, HR, HRK, HROB, HS6ST2, HSPA6, HSPB8, HYLS1, ICOSLG, IDUA, IFI16, IGFBP4, IGSF3, IKZF2, IL15, IL1B, IL1RAP, IL23A, IL31RA, IL6, IMMT, INAVA, INCENP, INHBA, INSM2, IQANK1, IQGAP3, IQSEC1, ISCA1, ISG20, ITGA10, ITGA2, ITGB3BP, JAKMIP3, JCHAIN, JPH2, KALRN, KCNAB3, KCNB1, KCND2, KCNF1, KCNJ2, KCNK15, KCTD2, KCTD3, KDR, KIAA0513, KIAA1217, KIF11, KIF12, KIF14, KIF15, KIF18A, KIF18B, KIF20A, KIF20B, KIF22, KIF23, KIF24, KIF2C, KIF4A, KIFBP, KIFC1, KITLG, KLF3, KLHDC1, KLHL35, KLHL4, KNL1, KNSTRN, KNTC1, KPNA2, KRT16, KRT17, KRT34, KRT37, KRT7, KRT75, KRT80, KRT81, KRTAP2-3, LAMA3, LASP1, LDAF1, LDHD, LGR4, LIF, LIG1, LIN7C, LINGO1, LINGO2, LINGO3, LIPG, LITAF, LMBR1L, LMNB1, LMNB2, LOX, LPAR6, LPXN, LRATD2, LRIG1, LRP1, LRRC15, LRRC45, LRRCC1, LSM2, LUM, LXN, LYPD6, LYRM9, LYST, MACF1, MAD2L1, MAGI3, MAP7D2, MAP7D3, MAPK11, MAPK8IP2, MASTL, MATCAP1, MCAM, MCM10, MCM2, MCM4, MCM7, MDFIC, MEAF6, MED27, MELK, MEST, MILR1, MIS18BP1, MKI67, MLXIPL, MMP1, MMP10, MMP13, MMP3, MMP7, MND1, MNS1, MOCOS, MPV17L2, MPZL2, MREG, MRPL49, MRPS35, MST1, MSX2, MTCL2, MTFR2, MTHFD2, MTHFR, MUC2, MUC3A, MUC5AC, MUL1, MXD3, MYADML2, MYBL2, MYH10, MYLK2, MYO15B, MYO19, MYO1D, MYO7B, NAALADL2, NAB1, NABP1, NACC2, NAPRT, NCAPD2, NCAPG, NCAPG2, NCAPH, NCAPH2, NCBP1, NCOR2, NCR3LG1, NDC80, NDST3, NDUFA5, NECAB1, NECTIN3, NEIL3, NEK2, NELL2, NETO2, NEU1, NEURL1B, NFATC4, NFKBIZ, NFYA, NGRN, NID1, NID2, NIPAL4, NKAIN1, NME1-NME2, NMU, NOG, NOSTRIN, NPR3, NPTX1, NPTXR, NR2F1, NRGN, NRM, NSD2, NT5DC2, NTM, NTRK1, NUDT21, NUF2, NUP43, NUP62CL, NUSAP1, NWD1, OCRL, OIP5, OLFML3, OR2L13, ORAI3, ORC1, OSMR, OTUD7A, OTULINL, OXTR, P3H2, PABIR2, PAFAH2, PALLD, PALMD, PALS1, PAQR9, PARN, PARPBP, PASK, PATL1, PAX5, PBK, PCDH1, PCDH11X, PCDH11Y, PCDH15, PCDHB7, PCDHGA12, PCDHGA4, PCDHGA5, PCDHGC3, PCDHGC5, PCLAF, PCOLCE2, PCSK9, PDE2A, PDE4D, PDE4DIP, PDGFB, PDGFRA, PDGFRL, PDIA6, PDLIM2, PDLIM5, PDZD2, PEBP1, PECAM1, PEX14, PGCKA1, PHACTR2, PHACTR3, PHF19, PHF5A, PHGDH, PHOSPHO1, PI3, PID1, PIERCE2, PIGS, PIK3IP1, PIMREG, PJA2, PKMYT1, PLA2G4A, PLA2G4C, PLA2G6, PLAAT3, PLAC1, PLAT, PLAUR, PLCH2, PLD1, PLEKHB1, PLK1, PLK4, PLP2, PLXNA2, PNRC2, POC1A, PODXL2, POLA1, POLA2, POLD1, POLD3, POLE2, POLE3, POLQ, POLR1G, POP1, POTEB3, POTEC, POU3F2, PPIH, PPM1J, PPP3R1, PRC1, PRDM4, PRDX3, PRIM1, PRKAR2A, PRKCA, PRKCSH, PRKDC, PRPS2, PRR11, PRRG2, PRTG, PRUNE1, PRUNE2, PSD4, PSMA8, PSMC3, PSMC3IP, PSPH, PSRC1, PTER, PTH1R, PTK2B, PTP4A3, PTPN11, PTPN5, PTPRH, PTTG1, PTX3, PUDP, PWWP3B, PXMP2, RAB26, RAB3B, RAB3D, RAB43, RAB4A, RAB5IF, RAB9B, RACGAP1, RAD51, RAD51AP1, RAD54L, RAD54L2, RADIL, RAI14, RANBP1, RANGAP1, RASA4B, RASGRP3, RASL10B, RASSF2, RBBP4, RBM23, RCN1, RDX, RECQL4, REEP4, RFC2, RFC3, RFC5, RGS11, RGS2, RGS22, RGS3, RGS4, RGS6, RGS7, RHEB, RHOJ, RHOU, RIBC2, RIMS4, RIT1, RNASEH2A, RNF11, RNF128, RNF168, RNF26, ROS1, RPS6KA5, RRM1, RRM2, RRP1B, RSAD2, RTEL1, RTKN2, RTL5, RUMY1, RUMY2, RUMY3, RUMY4, RUNX2, S100A14, S100A9, S1PR1, SAA1, SAA2, SACK1D, SAMD1, SAMD5, SAMD9L, SAMSN1, SAP30, SAPCD2, SARAF, SAT1, SAXO2, SAXO5, SCARA5, SCARB2, SCEL, SCN11A, SCN3A, SCN4B, SCNN1G, SCUBE3, SDC1, SDHD, SDR42E1, SEC13, SEC31B, SELENOF, SELPLG, SEMA6D, SENP1, SEPHS1, SEPTIN11, SERPINB11, SERPINB2, SERPINB3, SERPINB4, SERPINB9, SERPINE1, SERPINI1, SERTAD4, SESN2, SGK1, SGMS2, SGO1, SH3BGR, SH3TC1, SHC4, SHCBP1, SHISA3, SHOX2, SIGLEC15, SIM2, SIRPB2, SIRT4, SKA1, SKA2, SKA3, SKIDA1, SLC11A2, SLC16A2, SLC16A9, SLC19A1, SLC1A1, SLC22A23, SLC22A31, SLC2A9, SLC35B1, SLC35F5, SLC37A2, SLC44A2, SLC44A5, SLC45A1, SLC4A4, SLC7A8, SLC9A9, SLFN13, SLIT1, SLPI, SMARCA4, SMARCC1, SMARCD1, SMC1A, SMC2, SMC4, SMIM10L1, SMIM45, SNAI2, SNAPC1, SOCS1, SOCS3, SOD2, SORL1, SP5, SPAG5, SPC24, SPC25, SPDL1, SPHK1, SPIN4, SPINT2, SPOCK1, SPOCK3, SPON1, SPTSSB, SQOR, SRGAP3, SSPN, SSRP1, SSTR5, ST6GALNAC4, ST8SIA5, STAG1, STAT4, STAU1, STEAP1, STEAP2, STIL, STING1, STK40, STMN1, STON1, STRC, SUDS3, SUMO1, SUN2, SUV39H1, SWAP70, SYN2, SYNE1, SYNE2, SYNPO, SYP, SYT14, SZRD1, TACC3, TAFA3, TANC1, TBC1D8B, TCEA1, TCF19, TCTN2, TEDC1, TENM3, TENT4B, TFAM, TFCP2, TFPI2, TGFA, TGFB3, TGFBR1, TICRR, TIMELESS, TIMM17A, TINAGL1, TIPE1, TK1, TLCD3B, TLCD4, TLL2, TM4SF1, TMC5, TMED2, TMEM106C, TMEM132A, TMEM140, TMEM144, TMEM150A, TMEM171, TMEM198, TMEM200B, TMEM229B, TMEM268, TMEM51, TMEM74B, TMEM97, TMOD1, TMPO, TMPRSS2, TNC, TNFAIP6, TNFRSF1B, TNFRSF6B, TNFSF9, TNS4, TOM1L2, TONSL, TOP2A, TP53INP1, TP53INP2, TP63, TPD52L1, TPK1, TPX2, TRAIP, TRAM1L1, TRANK1, TRIB1, TRIM9, TRNP1, TROAP, TSLIG1, TSLIG3B, TSPAN33, TTC38, TTC7B, TTF2, TTK, TUBA1B, TUBA4A, TUBB4B, TUBG1, TUSC3, TVP23C-CDRT4, TXLNB, TYMS, UBALD2, UBE2C, UBE2E2, UBE2N, UBE2QL1, UBE2S, UBE2T, UCK1, UHRF1, UNC13D, UNC5A, UNC79, UNG, USP1, USP14, USP28, USP51, UTS2, UXS1, VAV3, VKORC1L1, VMO1, VNN1, VPS35, VSIG1, VSTM5, VWA5A, WDFY1, WDR17, WDR4, WDR62, WDR76, WEE1, WIPF2, WNK4, WNT9A, WWP1, WWTR1, XDH, XKR9, XPO7, XRCC2, YWHAH, ZC3H12A, ZDHHC23, ZFHX2, ZG16B, ZGRF1, ZMIZ2, ZMPSTE24, ZNF185, ZNF367, ZNF469, ZNF488, ZNF556, ZNF783, ZNF799, ZNF827, ZNF860, ZPLD1, ZWINT, ZYX
Column: 42003_2022_3133_MOESM6_ESM.xlsx-shBrg1-Gene_name
Caption: total of 50 genes, including known Brg1 downstream target genes (SNAI2, IL6, CYP1B1 and RUNX2)**3**  Supplementary Data 3

Paper: PMC8888634
